Paper: PMC8933844
Gene lists read by software from the paper's tables and supplementary files (Rummagene). Names were converted to human gene symbols, whatever the organism studied; row order is not kept.

Column: main.nxml--Gene
Caption: shown to influence gastric innate responses and consequently the outcome of H. pylori infection (**Table 1**)  Role of the Polymorphisms for the Genes Encoding for Innate Immune Effectors on H. pylori-mediated DiseasesNOD1NOD2TLR4TLR9CXCL8IL1AIL1BIL1RNTNFIL10
Genes (10): TLR9 IL1RN IL1B TNF TLR4 CXCL8 NOD2 IL10 NOD1 IL1A
